Source: Rummagene, which extracts columns of genes from supplementary tables. Genes are given as human symbols even where the study used another organism, and not in the table's order.

Genes (10): FBLN1 LARGE2 FBN1 CD59 B2M TFRC MUC5B MUC2 SCARA3 LAMP1
Column: main.nxml-Table_1-Substrates

Genes (15): PRKCD PDK2 IRAK1 CES1 YWHAQ INS PPP2R1A CCT3 PMF1 GEMIN5 PEPD MKRN2 MPC1 RUVBL1 ANGPTL3
Column: main.nxml-Table_2-Substrates

Paper: PMC11550042
